Paper: PMC3761410
Gene lists read by software from the paper's tables and supplementary files (Rummagene). Names were converted to human gene symbols, whatever the organism studied; row order is not kept.

Column: v1.xml-Table_2-Unnamed_0
Genes (21): ARAF, AXL, BRAF, CSF1R, DDR1, EGFR, FGR, FLT3, FYN, KDR, KITLG, MAP4K5, MET, NTRK2, PDGFRB, PTK6, RET, ROS1, TEK, TNK2, YES1
